Paper: PMC4923581
Gene lists read by software from the paper's tables and supplementary files (Rummagene). Names were converted to human gene symbols, whatever the organism studied; row order is not kept.

Column: SCI2016-8102478.nxml--Abbreviation_another_name
Genes (13): IL15 VEGFA IL1B CCL5 CX3CL1 CBLIF CXCL10 EGF TNF IL1RN IL17A FGF2 IL13
